Paper: PMC10010425
Gene lists read by software from the paper's tables and supplementary files (Rummagene). Names were converted to human gene symbols, whatever the organism studied; row order is not kept.

Column: codas-35-1-e20210250.nxml--ID
Caption: the parents did not complete the required number of hours of data recording (cf. **Table 1**)  Demographic and hearing background on individual levelC1C2C3C4C5C6C7C8C9C10C11C12C13C14*C15
Genes (10): C12orf57, C2, C3, C4A, C5, C6, C7, C9, PLAC8, SUPT20H
